Paper: PMC7818927
Gene lists read by software from the paper's tables and supplementary files (Rummagene). Names were converted to human gene symbols, whatever the organism studied; row order is not kept.

Column: 10020_2020_Article_266.nxml--Gene_nearest_gene
Caption: analysis has returned 15 variants statistically significantly associated with the trait of interest (Table **4**)  The list of variants localized to genes associated with BMI (A) and GWG (B) in ARIC cohortAC021851.2LOC105375974DMRT2LOC105373643CHN1SOX6E2F3LOC112267929NYNRINADIPOR1LOC105375955SLC24A2TCF20MCTP1CCDC60PTPRD
Genes (11): ADIPOR1 CCDC60 CHN1 DMRT2 E2F3 MCTP1 NYNRIN PTPRD SLC24A2 SOX6 TCF20
